Source: Rummagene, which extracts columns of genes from supplementary tables. Genes are given as human symbols even where the study used another organism, and not in the table's order.

Genes (49): ABHD10 AGTR1 ANPEP ARHGAP42 CCDC7 CEP170 CHMP1B CLDN4 DDX59 DEPDC1 ERBB3 ESRRB FAM53C FARSA FN1 GALNT6 GDPD2 HARS2 HBP1 JUP KDM4D MNS1 NEK9 PNMA6A PUM2 RBM33 RFC1 RNF168 RPN1 RTN3 S100A14 S100A16 SERPINE2 SERTAD4 SFXN4 SLC25A11 SLC36A4 SLC3A1 SLC4A11 SLU7 SPAG11B STK16 SUPT3H TFCP2L1 TMCC3 TPM3 TUBB2B ZDHHC9 ZFP82
Column: 10815_2016_745_MOESM1_ESM.docx-0-Gene_Symbol
Caption: of three good-quality D3 embryos and three good-quality D5 embryos identified differential expression of 5**1**  (DOCX 21 kb)

Paper: PMC4974233
